Gene lists read by software from the paper's tables and supplementary files (Rummagene). Names were converted to human gene symbols, whatever the organism studied; row order is not kept.

Genes (48): MYLK, MTUS2, TNFRSF25, PPFIA4, CASQ2, HMCN1, AOPEP, MKX, UBE2N, EPHX3, FAM131A, ASB2, FGGY, ME3, TRIO, KIFC2, COL26A1, RPS6KA5, DNAJA4, POU2AF2, FOXJ3, ZFHX3, PBX1, HSPB3, ANO6, MYOM1, DMPK, WDR1, CACNB2, ADAM12, DLX5, AIG1, STK38L, DES, FMN1, RRBP1, ESYT2, GNG12, CALD1, CYP1B1, PRDM16, PCSK7, NAV2, ROBO4, SUMF1, NKX2-3, GIPC2, EOGT
Column: 12967_2022_3679_MOESM12_ESM.xlsx-Table_S7-Unnamed_3
Caption: more methylated in the “CSPG4-high” group and 49 in the “CGSPG4-low” group (Additional file **12**)  Additional file 12: Table S7. (File format .xls). List of the 84 sites differentially methylated between the “CSPG4-high” (N=101) and “CSPG4-low” (N=118) tumors

Genes (374): SDC1, COL11A1, SLC24A3, NRN1, IRAG1, ADIPOQ, FAM13C, ST6GALNAC5, SSTR1, MXRA5, TPD52L1, AKAP1, PLCB4, AOX1, FBN1, EMILIN2, LTBP2, S100A2, GREM1, PDZRN3, PPP1R12B, ENO2, ACTA2, FBLIM1, ZNF711, COL4A2, ITPR1, HACD1, FLNA, CD9, TGFBR3, TWIST2, EOGT, PPDPFL, ADAM22, CA12, CXCL10, CDS1, FGFR2, MMP9, MS4A4A, DOCK8, ALPK2, SEMA3C, XPNPEP2, REEP1, GPC4, CSRP1, CKMT2, TSPAN2, VSIG4, ARHGEF26, HEY2, CPZ, IL20RB, ABCA9, DAB2, RIMS3, CLEC3B, MFAP5, SERPINF1, VEGFD, CRISPLD1, NEBL, RPE65, F13A1, RNF150, TMTC1, NFASC, LAMA2, CAV2, PDLIM3, CNN1, CAPN6, MYH11, ITGB1BP2, F2RL1, FBLN2, SPOCD1, GALNT12, ADGRD1, PLXNC1, TTN, TFPI, HOXC10, DIXDC1, ANO1, TUB, CD55, RASL12, KCNH2, HS6ST2, CD248, HEPH, SCARA5, RAB27B, SYNC, CTSC, SMURF2, GYG2, WFDC1, KCNMB1, ARAP2, DCN, CXCL9, EPB41L3, ADAMTS5, GGH, PPP1R3C, ALPK3, MPP7, LHX2, SMPDL3A, CCNE2, UGDH, CSRP2, PLXNA4, FBXO32, CAP2, DAAM2, CXCL11, KLF4, TLCD4, JCHAIN, CARD6, ADGRL1, GNAI1, C1R, TNXB, HTRA3, KALRN, SYNM, LRRN4CL, CIDEC, ANGPT1, DACT3, ALDH1A3, EYA1, C1QB, SPEG, ADAMTS2, THRSP, PDGFRA, TOX2, DTNA, PRG4, ENPP1, SERPING1, VLDLR, CFB, ACTN1, CDC42EP3, CASQ2, PPP1R1A, SHROOM3, CRACR2A, TMEM200C, PLTP, DPP4, NXN, TANC1, CREB5, EPPK1, ABCA8, CXCL13, PPP1R3B, TNMD, STXBP6, PCP4, SUGCT, SEMA6A, MYH10, LRIG1, SLC6A8, THBD, TPM2, JPH2, TSHZ2, ADGRL3, DPT, MSRB3, PDPN, MAGI1, DES, COL4A5, PLIN4, P2RY13, CA3, EGLN3, FAM184A, CHL1, CLIC6, HSPB7, PPP1R14A, HTR2B, IL15RA, ST6GAL2, MOXD1, IDO1, MYBL1, HSD3B7, KYNU, KCTD15, ITGA7, RBM24, KCNK3, BAIAP2L1, ADIRF, CXCL1, SLMAP, ARL4C, GNAL, IL2RA, PLIN1, LUM, SORBS1, PARM1, ALDH1B1, COL4A1, SOX6, IGFBP6, CFD, NTF3, RAB9B, NTN4, FAM20A, HSD17B6, TCEAL2, ACTG2, LRRC32, SNAP25, C5orf46, ITIH5, PGM5, HSPB3, PDGFRL, UAP1, PLPP4, C3orf70, APBB1IP, MCTP2, ADAM19, IGFBPL1, EBF2, ABI3BP, IL17B, SFRP2, STON1, FHL1, MAMDC2, PCSK6, EFEMP1, RBPMS, CHML, TAGLN, CPA3, LPP, CYFIP2, FBXL22, CD14, ASB2, AOC3, MYL9, LDB3, IQCJ-SCHIP1, PI15, KCNQ4, RARRES1, MAOA, TMSB15A, HAS1, LPL, LXN, MAOB, SUSD5, PLP2, RRAS2, CLDN11, FSTL1, KLHL23, GPC1, CSPG4, CHRDL2, SCRG1, MCAM, PRKAA2, AK4, LMOD1, NINJ2, DKK1, TGFB1I1, SEMA6D, IL1R1, NT5E, METRNL, CR1, NRK, SCUBE3, RNASE4, HSPA2, PTPRF, MYLK, KIFC2, DRAM1, INHBA, LYVE1, LRRC8D, FAT3, FCGR3A, CKB, PEG3, IGF1, GHR, CLEC2B, STEAP4, ITGA8, GAS7, PAWR, PCK1, CDH1, SLC29A1, ACOT1, BCHE, MRC1, LDOC1, COL4A6, TNC, GFRA1, PLA2G2A, IDH2, C3, SBSPON, CCN5, ADGRG2, DIO2, PRKAR2B, CYB561, EMP2, SORT1, RGS3, SMOC1, CA2, PTGIS, ACVR1C, TNFAIP6, MYOCD, FAH, CXCL12, CPE, MEDAG, GOLM1, PDK3, FRAS1, SPECC1, TRERF1, C1S, PAQR5, CENPV, ACTC1, EMILIN1, CES1, GJC1, PTGES, EDNRA, PAMR1, CLIC2, WNT2, MATN2, RAPGEF5, ACAN, ABCA6, COL8A2, GFPT2, COL15A1
Column: 12967_2022_3679_MOESM8_ESM.xlsx-Table_S3-Unnamed_1
Caption: including 229 genes upregulated and 150 genes downregulated in the “CSPG4-high” tumors (Additional file **8**)  Additional file 8: Table S3. (File format .xls). List of 379 genes differentially expressed between the “CSPG4-high” and “CSPG4-low” tumors

Paper: PMC9552405
